Source: Rummagene, which extracts columns of genes from supplementary tables. Genes are given as human symbols even where the study used another organism, and not in the table's order.

Genes (6): TGFB1, SMAD2, SMAD3, TGFBR1, MXD3, SMAD4
Column: v1.xml-Table_1-Unnamed_1

Paper: PMC3061458
